Paper: PMC9554240
Gene lists read by software from the paper's tables and supplementary files (Rummagene). Names were converted to human gene symbols, whatever the organism studied; row order is not kept.

Column: Table2.XLSX-Sheet1-RBP
Caption: Click here for additional data file
Genes (387): LRRFIP2, PARK7, CAPRIN1, EIF3G, POLR2H, DCP1A, ZCCHC8, TDRD1, DDX27, NOP16, ZMAT5, DRG2, NOL3, RBM38, CSTF3, MRPL44, YARS2, SARS2, RNASE3, SNRPB, ELAVL1, QRSL1, TOE1, SUPV3L1, CNOT4, WARS1, TIAL1, MRPL46, GTPBP1, PPRC1, FAM120C, EIF5, ZFP36L2, DDX31, ZFR2, ESS2, TSFM, METTL5, LUC7L, MPHOSPH6, REXO2, CDK9, PTBP1, PNN, PUF60, KHDRBS1, DNTTIP2, RPUSD2, DDX25, NXT2, ADARB2, NOL6, AGFG1, YRDC, ASCC1, PRPF40A, RBMX2, MRPL2, RPP14, DKC1, PIWIL1, RNASE1, MATR3, PNRC2, GNL3, AKAP1, MAGOHB, RANBP2, PPARGC1A, FBXO17, GEMIN7, SRPK2, XPO7, DDX3X, AKAP8, EIF1, PCBP2, GSPT1, G3BP2, EXOSC10, RPL13, LARP4, LSM3, CDC5L, DUS4L, DHX30, ERN1, LUZP4, RBBP6, TIPARP, DDX24, DDX5, NARS1, ACO1, TDRD3, FMR1, SNRNP70, NUP153, RBM22, SF3B2, MECP2, PA2G4, ETF1, TRIT1, TRMT11, NONO, EIF4G2, SF3A1, ZNF638, TCOF1, ZC3H7A, LSM14A, CCDC59, NOP2, TFAM, ELAVL4, MRPS18C, DHX40, PSPC1, DZIP3, ACIN1, MKRN2, PURG, PABPC4, RPS27L, TSEN34, CSDE1, RRP7A, SAFB2, TEX13A, OASL, DHX32, EIF4A3, NOP14, PNO1, NUFIP1, TYW2, NKRF, THOC2, MBNL3, RNH1, DDX1, PPP1R10, ATXN2, CIRBP, SNRNP27, RBM23, EIF1B, YTHDF3, INTS6, A1CF, RRP1B, FUS, SNRPD1, UPF3B, DDX17, IARS1, ISG20L2, PAPOLA, ZC3H4, DYNC1H1, MRPL4, RBM8A, GSPT2, XPO6, EIF1AX, MTRF1, USP10, PPIH, TGS1, LRPPRC, PTRH2, DNMT1, ATXN2L, RPL22, SMAD3, METTL1, DDX18, CCDC86, MRPS30, PIWIL2, GPATCH8, ZFP36L1, CNBP, GNL2, SRP54, RPP38, INTS7, ZCCHC24, NOLC1, TXNL4B, ZFP36, DHX9, PRPF6, ZFR, PUM1, SUZ12, OAS1, BARD1, RRP1, ZC3H13, PCBP3, PRKRA, AUH, RBM34, DDX42, MPHOSPH10, EIF2AK3, ABT1, UBAP2, SMG7, MRPL42, CHERP, NPM1, SLTM, ZC3H12A, APTX, ANGEL2, APOBEC3G, SUPT6H, EEF1D, PDCD4, EIF6, MAK16, YTHDF2, ANG, NOC4L, RBM4, UTP14A, LSG1, STRAP, PRPF4, GTPBP3, MRPL48, RBM14, THUMPD2, RCL1, STAU1, TRDMT1, AFF1, BICC1, MRPS35, SECISBP2, TFB2M, EIF2S1, MRM1, HNRNPH1, SRRM1, DIS3, DARS1, N4BP1, ZC3H14, RRP9, UTP18, SHQ1, TRMT1, DARS2, MRPS2, DDX10, PEG10, YTHDC1, NXF3, TARBP1, IGF2BP3, GUF1, FTO, TSN, SNUPN, TENT5A, SSB, RNMT, NOVA1, RSRC1, APOBEC1, USP39, TRA2A, ZGPAT, CCNT1, MRPS28, ADARB1, CEBPZ, RTF1, CPEB3, EXOSC9, CLK4, PUM2, PARP1, APEX1, BAZ2A, RBM15B, YTHDC2, SF3B4, KHSRP, RBM25, FXR1, RBM47, SLBP, RIOK3, EIF2S2, ABCF1, APOBEC3F, ANKRD17, HNRNPK, SMAD6, RBMS3, DCPS, BAZ2B, SMAD7, MEX3D, CNOT7, UTP20, REPIN1, IMP3, NGDN, DZIP1, CRYZ, PPP1R8, PRPF38B, AFF4, RPS19, DDX6, HNRNPF, ELAVL2, ZC3H11A, CLK1, PRPF19, TPR, MEPCE, SMAD4, PRORP, R3HDM2, RPP30, SRP19, UTP3, MEX3C, ILF2, SUB1, MBNL2, ZC3H15, SERBP1, GTF2F1, TUT4, ZCCHC14, SMAD5, RNASE4, RBM15, RBM7, CNOT1, EIF2AK1, PCF11, ANKHD1, KHDRBS2, TARS1, MTHFSD, NXT1, HNRNPL, TUT1, DDX46, PSIP1, SON, KRR1, ALKBH1, AFF2, TARDBP, FXR2, TRNAU1AP, YBX2, RSL1D1, MRPS31, DDX56, AZGP1, RBM39, SNRPB2, PTGES3, NARS2, PTBP2, SMAD2, RALYL, ZCCHC2, STAU2, ZNF473, EIF4E, MSI1, MTIF2, LSM7, EIF3J, TST

Column: Table1.XLSX-Sheet1-RPS11
Caption: Click here for additional data file
Genes (1528): GNL1, POP7, MVP, AARS2, ZNF346, IPO7, NOP2, YBX3, PSMA6, DDX50, DNMT1, METTL14, DDX28, TDRD15, SETD1B, TARS3, ANKRD17, UPF3A, RNF17, MSI2, EIF2S2, CNOT2, PUS1, ZC3H12A, PARN, CCAR1, RPS20, FTSJ1, TRMT6, RNASE13, DHX37, WBP4, APOBEC4, TRUB1, NOL9, RBMY1D, VARS1, TRNT1, MRPS11, PIWIL4, RPS12, MRPL3, RPS15A, NCBP2, ERI3, RRP7A, ETF1, NOP16, ZCCHC14, TCERG1, PNPT1, MTPAP, GFM2, HNRNPL, HNRNPDL, PRORP, RANBP17, RRS1, MRPS33, BCLAF1, SRSF5, RBMS2, RPS8, YTHDF1, RANBP2, ZNF598, EEF1AKMT2, EXOSC1, EIF3H, MRPL46, MIF4GD, CMSS1, CTIF, LUC7L3, PARK7, MTREX, ADAT1, RPL36AL, EDC3, NUFIP1, LSM7, RNPC3, PRPF6, WDR4, POLR2J2, SMAD2, SLBP, RBM22, RPUSD1, MRM1, RANBP6, MRPL14, EFTUD2, PRPF3, RPS14, CNOT8, RNASE11, MRPL49, TRMU, PRPF19, RDM1, PLD6, RBM44, ENOX1, SMG7, EIF4ENIF1, DDX60, STAU2, SNRNP70, CNP, UBAP2, THOC3, RNASE7, RPP21, MKRN1, EIF1AX, QKI, WDR46, TNPO1, MTFMT, RBM7, DYNC1H1, RBMY1J, EIF2B3, NOA1, RBM46, SMAD5, RBM12B, CDK5RAP1, NAT10, UBTF, PPWD1, ENOX2, SETD1A, SRFBP1, RNASE1, DHX8, RPL28, RPF2, RNASEH2A, THG1L, PPIE, RALY, G3BP2, NYNRIN, PARP12, PURA, ZNF239, METTL25B, SRSF2, AGO2, SRSF11, MARF1, ANKHD1, PUM1, METTL3, CNOT9, RPL32, PELO, SIDT1, UTP11, BZW1, FUS, R3HCC1L, MRPL52, METTL5, TNPO3, MYEF2, AIMP2, FAM120C, SNRNP25, POLDIP3, MRPL10, SARS2, MRPS26, RPL35A, TRIT1, ABCE1, NOP9, N4BP1, SCAF8, TPR, IFIT3, SRSF12, RPS4X, EXOSC10, SF3A3, HNRNPA2B1, MRPS23, RBBP6, PABPC4L, POP4, DDX3Y, SNRPN, RBM41, SUGP2, NOC3L, POLR2I, NKRF, TGS1, RNASEH1, SF3B3, SF3B6, ZC3H10, FYTTD1, TFB2M, SLTM, EIF2B4, MTIF3, NOVA1, RNASE10, NXF2, CELF3, DAZ2, UHMK1, CSTF2T, NOL12, ZCCHC7, NOL6, ACIN1, SNRPA1, TFB1M, R3HCC1, INTS4, RALYL, DDX41, PTCD2, EXOSC6, DYNLL1, CNOT6L, TRDMT1, RNASET2, GTPBP4, TST, RPL18, PTBP2, SMAD3, CLP1, PRPF8, RPL27A, BOLL, PPP1R10, PTGES3, PAIP1, RPL26, MECP2, FBXO17, WDR12, TYW5, EIF2A, LSM14B, RTF1, SF3A2, EIF3L, IFIT1B, FBL, SRA1, ESS2, NUTF2, RPL15, CNBP, ISG20L2, EXOSC7, SRP14, EIF4A3, THOC2, SRP54, TRMT61B, SRSF10, PRPF31, CAPRIN2, SMAD6, DNAAF2, TSN, GATB, ELAVL1, EMG1, PUS10, AZGP1, MPHOSPH10, CALR, RAVER2, RBM19, RRP36, OAS1, SNRNP27, IFIT1, ERN1, RBM23, RBMX2, SEPSECS, EIF3C, L1TD1, PWP2, CLK4, AKAP1, DHX15, CPSF2, NIP7, THOC5, LARP1B, TEX13A, RAMAC, TIPARP, LSM3, SNRPG, USP10, LARP4, RPL22, BOP1, YARS1, ABCF1, METTL1, TDRD3, RP9, HNRNPC, RBPMS, SNRNP40, EIF2AK2, PATL2, SF3B1, SMAD9, DALRD3, DHX34, RPL3, LSM10, SRRM1, NANOS3, WDR36, MRPS5, ZFP36, TEFM, ZC3H12C, EIF3K, ZCCHC9, PPRC1, GEMIN6, SRRT, ZFP36L2, ZC3HAV1, CSTF1, TRMT2A, RPF1, CPSF7, EIF2B1, GSPT1, CRYZ, DDX42, EXOSC8, PSMA1, ACO1, SPEN, IGHMBP2, FIP1L1, UTP3, PABPN1L, ADAT3, RNASEL, ZRSR2, EARS2, NOVA2, RPL37, RBM4B, AEN, RBM24, PNLDC1, TNRC6C, EIF5A, RBMY1A1, PABPC1, LSM5, QRSL1, YRDC, POLR2E, EIF5B, SLIRP, MRPS18B, PTRH1, DIMT1, PCF11, NXF1, ENDOV, POLRMT, MRPL34, STN1, TDRD10, RPL18A, TDRD5, TEP1, LIN28A, CPEB2, SAFB, RPL12, HELZ2, MEPCE, SRPRA, MRPL39, DHX57, RPL10A, RPL38, MAGOH, RBM8A, SSU72, DDX4, RPS29, SPATS2L, RBM34, MRPS18A, EIF3A, RPL19, PRPF18, INTS12, SNRPB, CNOT7, SAFB2, NANOS1, MRPL54, TFIP11, RAN, ZC3H4, YTHDF2, UNKL, DDX56, WDR83, RPL23A, EEF1E1, CARHSP1, CPEB4, ESRP2, EXOSC3, NELFE, RPS17, TARS2, AUH, NOP58, ZCCHC8, MOV10L1, MRPL47, DDX43, NOC2L, CMTR1, SRP9, LCMT2, DDX55, RPS5, RPS10, ARHGEF28, RNASE12, SARNP, RBFOX3, ZCCHC13, DDX31, TENT4A, ZC3H15, RRP8, TAF9, RNH1, MRPS17, ALKBH5, TARBP1, MRPS9, DDX20, NFX1, MRPS27, CWF19L1, PCBP3, NOL8, HEXIM2, PIWIL2, RIOK2, MRPL9, EEF2K, RPS13, DBR1, SUPT6H, DDX27, SUGP1, MRPL18, PUM3, RPS2, NUDT21, EEF1D, KAT8, NSUN3, RRP1B, RPS21, RNASEH2C, PTGES3L-AARSD1, HNRNPLL, CCDC59, TRMT2B, TRIM56, LSM4, APOBEC3G, GTPBP1, KGD4, HNRNPA3, WDR5, HNRNPAB, RCL1, MTHFSD, MATR3, GLE1, RBM48, DNTTIP2, BAZ2A, FASTKD2, BYSL, RPS3, NOM1, SPATS2, DUS2, CLK3, MRPL44, TENT4B, CPSF6, SNRPB2, NOL7, UTP23, SYNCRIP, IPO8, RPL7A, BUD13, PAPOLG, SRPK2, CDC40, SECISBP2L, GEMIN2, BARD1, FASTKD3, RPS7, PQBP1, TUFM, XPO4, ILF3, REXO4, POLR2F, INTS5, SNRPF, THUMPD3, FASTK, EEF1G, NXF3, CPEB1, SAMHD1, EIF3D, RRP1, MRPS24, MRPL48, HNRNPH1, RPL14, DDX18, GNL3, SNIP1, EEF1A1, EIF2S1, RPS25, METTL2B, RPL3L, PSIP1, CSTF3, DARS1, EIF6, LSG1, DDX39A, RBM4, MRRF, LIN28B, ATXN1L, IARS2, GTF2F1, CELF4, MRPL23, PNRC2, TRMT1L, YTHDC1, RC3H2, CNOT4, CNOT10, TRMT10A, RBM12, DHX30, TNPO2, URM1, C1D, NSUN6, MRPL24, TARDBP, LSM2, UBA52, RNASE4, CANX, PPAN, PCBP1, PRPF38A, MRPL42, ADAD1, PABPN1, ADARB1, PUM2, TRIM21, MBNL1, CNOT11, EIF4E2, UTP6, CPEB3, EIF2B2, MRPL28, PAN3, DDX51, RBMY1E, MPHOSPH6, CCNT1, SNRPC, NAA38, MRPL11, HABP4, MEX3A, SNRNP48, DARS2, DGCR8, PABPC4, EIF2AK3, MRPS22, POLR2A, MARS2, ERN2, PURB, RBMXL1, RPLP1, CELF5, ZNF768, ZFP36L1, NSUN5, DAP3, EIF3B, PYM1, LARP7, U2AF1, MBNL2, SMG1, MRPL30, RPL5, SUPT4H1, CCDC86, TUT4, ZCCHC2, RSRC1, SNUPN, SMG8, ELAVL4, SRBD1, PHRF1, HDLBP, PNN, MBNL3, PSTK, G3BP1, RPS19, MSL3, RPUSD4, CMTR2, ZRANB2, FASTKD5, CSTF2, FARSB, BCDIN3D, RBM38, ADARB2, RNF113A, RBMY1F, TRUB2, ATXN1, MTO1, SERBP1, EIF1B, SCAF1, TLR7, TENT2, TUT7, RPL30, TRNAU1AP, AQR, YTHDC2, TSR3, RIDA, RPL11, LUC7L2, GUF1, DIS3, HNRNPK, SREK1, IPO9, DDX25, TXNL4A, ZC3HAV1L, DHX29, GTF3A, UTP14A, MRPS34, ADAD2, RNASE3, NSUN2, ERAL1, RO60, INTS6L, DAZ4, SYF2, WARS2, GEMIN8, FMR1, KHDRBS2, APOBEC3F, YBX2, DDX5, GPATCH4, UTP15, NOLC1, ALYREF, MRPS6, TRMT5, GEMIN5, DQX1, RAVER1, CWC25, TYW2, RIOK1, NXT2, TDRKH, DAZL, IMP3, DZIP1, TIA1, TBL3, QTRT2, RPL27, MRPL50, FCF1, RPL17, EIF4H, PARP4, SETD7, GAPDH, RPL10, SMG9, PABPC1L, DHX58, PAIP2, ZC3H7B, REXO2, AFF3, RPL7, SNRPA, MCTS1, AKAP17A, DKC1, SSB, PARP1, DNAJC17, DDX24, OAS3, LARS1, EPRS1, NOC4L, HNRNPM, MRPS25, DENR, INTS11, ESF1, EIF4E, RTCA, LARP1, RPL22L1, EIF5AL1, SNU13, NOL10, UTP14C, DHX33, AIMP1, ANG, THOC1, FDXACB1, INTS3, RBMXL2, DDX23, RPL31, BICC1, PRPF38B, RBM33, LARP4B, RBMS3, GSPT2, XPOT, DIS3L2, POLR2G, CWC22, RBFOX1, ZC3H12B, SCAF11, DDX46, ATXN2, RPS27L, RBM47, MRPL20, RRP12, TSFM, SKIC8, TUT1, RUVBL2, EIF1, KHSRP, FAU, ZNF326, ATXN2L, RPS18, REXO1, ZC3H3, RPP30, OASL, MRPL40, ANGEL2, SKIC2, TERT, DCP2, POLR2K, MRTO4, RTL3, LENG9, TDRD1, DUSP11, RBFOX2, RPS28, HNRNPA0, PRKDC, EDC4, FASTKD1, MRPL32, DUS3L, MRPL16, DAZAP1, MRPS16, DDX60L, POLR1G, DDX47, ANGEL1, DDX6, R3HDM1, INTS1, CELF1, SPOUT1, NPM2, RIOK3, EIF4A2, TARS1, RNASE2, YTHDF3, APOBEC2, XRCC6, CEBPZ, ADAR, EEF2, RPS19BP1, EIF2S3B, EWSR1, MRPL45, RNASE6, KHDRBS3, NXT1, PTCD3, RBM17, U2AF2, DDX39B, ASH1L, RPS27, USB1, SCAF4, RPS9, EIF4A1, MRPL57, PNO1, TSEN15, SF1, MEX3B, POP5, RPL41, DNAJC21, EXO1, RUVBL1, AFF2, EXOSC4, RBM25, GRWD1, A1CF, EIF4G3, MRPL51, NSUN7, RBM45, PTRHD1, PIWIL1, ZNF473, EIF4E3, EXOSC5, MRPL22, EIF2S3, UPF2, PRIM1, EIF5A2, RBM43, TSR1, SETX, THOC6, ZNFX1, DND1, PABPC5, TOE1, ELAVL3, AARS1, PTCD1, MKRN3, CRNKL1, EIF2D, C2orf15, HARS2, SFSWAP, CLK1, NUP153, EEF1B2, NSUN4, RBMY1B, NSRP1, MRPL1, KPNB1, NOCT, DCP1A, EED, XAB2, DDX49, RPS16, DEK, RPL39L, RBM5, EIF5, TRMT1, HNRNPD, DDX19A, DDX17, SMG6, NXF2B, MTRFR, MRPS15, MSI1, AFF1, UNK, SMAD1, MRPL27, DDX53, FBLL1, MOV10, EXOG, SMAD7, RBM26, TSEN54, NUDT16, MTRF1L, DUS1L, ZFC3H1, RPL24, DDX21, PPIL3, DXO, SNRPE, DICER1, TSLIG3A, PAIP2B, AKAP8L, MRPS14, TCOF1, SNRPD1, OAS2, RPS3A, SNRNP200, SRSF6, U2AF1L4, KRR1, PCBP4, AGO4, HNRNPCL1, UPF1, KHNYN, POLR2J, EZH2, DAZ3, RSL1D1, PRR3, CELF2, PIH1D1, RPL23, SRP68, PIH1D2, PRPF40B, SMN2, MTRF1, PCBP2, GTPBP10, FARSA, MAGOHB, NOP53, RPL29, IFIH1, RPSA, AKAP8, GATC, SRSF8, RPS6, DUS4L, CELF6, STRBP, SUZ12, TYW3, INTS10, DCAF13, RRP9, CARS2, RPP14, EEF1A2, HBS1L, SNW1, CIRBP, C1QBP, ZC3H14, LRPPRC, HINT3, SF3B5, GPKOW, INTS2, DCP1B, TSLIG3B, MRPL55, PABPC1L2B, SRSF9, RC3H1, SMG5, SUB1, TRMT44, MAZ, ZCRB1, MRPL35, PSPC1, FXR2, NOL3, FAM120A, MRPL58, MRM2, NCBP2L, INTS6, RBM28, MEX3D, AFF4, R3HDM2, CASC3, ALKBH8, DDX19B, SF3B2, CPSF1, PABPC1L2A, CPSF4L, KHDC1, MRPS30, ALKBH1, IPO5, XPO6, DRG1, RSL24D1, CLASRP, NMD3, STRAP, SLU7, SAMD4B, NHP2, MTERF4, EEFSEC, CD2BP2, PTRH2, HNRNPU, HNRNPA1, MRPS28, LAS1L, WRAP53, NOP10, SRSF1, SF3A1, UBAP2L, CACTIN, MRPL21, MAK16, PDE12, PRKRA, HNRNPUL2, REPIN1, PRPF40A, PUSL1, TYW1, RPL36, TOP3B, MRPL37, INTS7, ELAVL2, TOP1, PPP1R8, ILF2, ZCCHC17, ZC3H12D, SNRPD3, RPLP0, NGDN, TLR3, XPO5, RPUSD3, NAF1, MRPL19, NOP14, PATL1, TRMT10B, APOBEC3H, SYMPK, FUBP1, CCNT2, SRSF3, SUPT5H, GPATCH8, RPL13, TIAL1, DDX1, FRG1, SBDS, KARS1, RPL26L1, GRSF1, RTCB, HNRNPA1L2, NOB1, UTP20, GPATCH1, CWF19L2, RPL37A, HTATSF1, DHX9, IPO4, RPL35, DHX16, XRN2, UBA1, TNRC6B, NARS1, TDRD6, QTRT1, ERI2, RPL36A, ZNF622, EBNA1BP2, U2SURP, BAZ2B, RPS23, RPL34, PIN4, XRN1, RPS27A, SRSF4, CAVIN1, CLK2, HNRNPF, HNRNPH3, DIS3L, URB1, DHX40, MRPS18C, DHX36, PRPF4, APOBEC1, INTS8, SRP19, SRSF7, PDCD11, PURG, API5, NPM3, POLR2H, RBM10, HNRNPH2, NONO, LRRFIP2, STAU1, MRPL43, ZC3H7A, EIF2AK1, RBMXL3, XPO1, PARS2, DCPS, POLR2D, EXOSC2, ENDOU, MRPL12, GNL2, DAZ1, PLRG1, GCFC2, MRPL38, FASTKD4, SHQ1, SNRNP35, THUMPD1, KHDRBS1, C11orf68, SUPV3L1, DRG2, MRPL41, PA2G4, BMS1, RBM27, PTBP1, NR0B1, ARL6IP4, IGF2BP1, TSNAX, PPARGC1B, RPP25L, RNF113B, RPL21, PRDX1, DZIP1L, EIF4B, CTU1, TSR2, AARSD1, ZC3HC1, DZIP3, EIF4G2, FAM120B, SRP72, BRIX1, FUBP3, RNASE8, TRA2B, NCBP3, CNOT3, MRM3, TXNL4B, ZNHIT6, MRPL33, PAPOLA, MTIF2, AAR2, CARS1, BZW2, DDX54, IGF2BP3, CSDE1, RPL8, EIF3M, ZC3H8, NOL11, CDK9, ZFR, EIF3E, RPP40, RBM39, MRPL53, EIF4E1B, EIF2AK4, DNAAF6, ZMAT3, LSM11, MRPS2, MRPS10, SFPQ, POP1, EIF1AY, AGFG1, MRPL15, CPSF3, MEX3C, AGO3, UTP18, LRRFIP1, RBM14, SMN1, SWT1, LSM1, ZC3H6, CPSF4, PAPOLB, PAN2, POLR1E, LRRC47, TRIM25, SRRM4, IFIT5, PDCD4, RPS4Y2, RPS4Y1, SLC4A1AP, LSM14A, LSM12, ADAT2, EXOSC9, CDC5L, ZC3H13, ISG20, USP39, NUCLEOLIN, SRRM2, IPO13, IPO11, FTSJ3, EIF3I, FXR1, WARS1, YBX1, MRPS21, RNMT, TFAM, LARS2, ZCCHC3, IGF2BP2, RARS2, LUC7L, CAPRIN1, IFIT2, SRRM3, NOP56, TARBP2, TAF15, THUMPD2, TRMT10C, DROSHA, BRCA1, FARS2, TRMT61A, GEMIN7, SND1, NARS2, PUS7, TSEN34, IREB2, NSA2, EIF1AD, TDRD12, ESRP1, NCBP1, RRBP1, ZNF106, TTF2, RNGTT, GEMIN4, ELAC2, PRPF39, LSM6, POLR2B, DHX35, PIWIL3, RPS24, MTG1, ZGPAT, RBM3, TENT5A, RBMS1, ZMAT2, METTL2A, EIF2B5, ZNF579, SNRPD2, RPLP2, RPP25, ZMAT5, NUFIP2, WDR43, PPIL4, URB2, TRMT13, ELAC1, YARS2, IMP4, TRMT11, PUS7L, DHX32, HNRNPR, SMNDC1, MKRN2, CWC27, ISY1, PTBP3, ZNF638, DHX38, ZC3H18, PPARGC1A, DNMT3B, SURF6, CALR3, PHAX, TNRC6A, DDX59, RPL4, HENMT1, MRPL13, RPUSD2, CHERP, RPL10L, GTPBP3, RBM15B, RIGI, NPM1, MRPL36, MAEL, TRPT1, APEX1, IARS1, CTU2, RBM15, GAR1, RPL9, RBM6, ABT1, CNOT6, PINX1, TRIM71, WDR3, TSEN2, SAMD4A, MRPS31, FTO, RNPS1, RARS1, MRPL2, PABPC3, XPO7, SON, RBPMS2, ENDOG, ASCC1, RBM42, ZFR2, RNASE9, BCLAF3, HEXIM1, TDRD9, JAKMIP1, EIF4G1, KIN, RNASEH2B, CNOT1, RPL39, LUZP4, THOC7, DDX52, GFM1, RPL6, ZC3H11A, VARS2, HNRNPUL1, SART3, AGO1, TRMT112, SIDT2, SF3B4, GTPBP2, RPS26, HELZ, PPIH, INTS9, UPF3B, RBM20, RBMX, PUF60, PEG10, CWC15, RPP38, HEATR1, PDCD7, RNASEK, NANOS2, SAP18, DDX10, SART1, MRPS35, RPL13A, TRA2A, SMAD4, RRP15, NUDT16L1, RPL7L1, EIF3CL, DDX3X, RPS15, TDRD7, PHF5A, NIFK, TSLIG3C, APTX, PES1, NUP42, LONP1, MRPS12, MRPL4, RBM11, CHTOP, ZCCHC24, PUS3, CSDC2, GNL3L, LARP6, SECISBP2, ERI1, THRAP3, TLR8, MRPS7, EIF3J, HARS1, CCAR2, RBM18, PRP4K, POLR2L, MRPL17, KHDC1L, ZNF385A, POLR2J3, EIF3G, RAE1
